Paper: PMC9733577
Gene lists read by software from the paper's tables and supplementary files (Rummagene). Names were converted to human gene symbols, whatever the organism studied; row order is not kept.

Column: Table_1.csv--gene
Caption: obtained. The 100 CRGs, including 63 upregulated genes and 37 down-regulated genes, listed in **Supplementary Table 1**  Click here for additional data file
Genes (90): ABCE1, AFG3L2, AHR, API5, ATG9A, ATP7B, BRPF1, C1QBP, C6orf136, CAPRIN1, CCDC137, CDKN2A, CEPT1, CERT1, CHTOP, CIAO2A, CLUH, CNN1, COQ7, CPAP, DHX15, DLAT, DLD, EGLN1, FDX1, FZD8, FZR1, GCLM, GLS, GOSR2, GTPBP4, GXYLT1, HAUS5, HMGCS1, HNRNPC, IDH2, IDH3A, IMP4, INTS6, KAT8, LDLR, LIAS, LIPT1, MAU2, MBTPS1, MBTPS2, MCUR1, MPC1, MTF1, MTHFD1L, NME3, OXA1L, PCBP2, PDHA1, PDHB, PFKP, PGP, PITRM1, PRDM10, PRKDC, PSMA6, PSMD6, RAD9A, RB1, REXO2, RPAP1, RPL10A, RPL3, RPS25, SAMM50, SCAP, SGF29, SLC16A1, SLC25A39, SLFN11, SOX2, SUPT20H, TADA2A, TAF6L, TANK, TKT, TMEM191B, TPK1, TRIM32, TSC22D2, TUT1, UBAP2L, YEATS2, ZFAT, ZKSCAN5
